Paper: PMC8642916
Source: Rummagene, which extracts columns of genes from supplementary tables. Genes are given as human symbols even where the study used another organism, and not in the table's order.

Column: 12920_2021_1133_MOESM2_ESM.xlsx-Table_S1-Supplementary_Table_1_259_FRGs_were_identified_by_FerrDb_database_and_previous_studies
Caption: **2**  Additional file 2. Supplementary tables
Genes (240): ABCC1, ACO1, ACSF2, ACSL3, ACSL4, ACVR1B, AGPAT3, AIFM2, AKR1C1, AKR1C2, AKR1C3, ALB, ALOX12, ALOX12B, ALOX15, ALOX15B, ALOX5, ALOXE3, ANGPTL7, ANO6, ARRDC3, ASNS, ATF3, ATF4, ATG13, ATG16L1, ATG3, ATG4D, ATG5, ATG7, ATM, ATP5MC3, ATP6V1G2, AURKA, BACH1, BAP1, BECN1, BID, BMAL1, BNIP3, BRD4, CA9, CAPG, CARS1, CAV1, CBS, CD44, CDKN1A, CDKN2A, CDO1, CEBPG, CHAC1, CHMP5, CHMP6, CISD1, CISD2, CS, CXCL2, CYBB, DDIT3, DDIT4, DNAJB6, DPP4, DRD4, DRD5, DUOX1, DUOX2, DUSP1, EGFR, EGLN2, EIF2AK4, EIF2S1, ELAVL1, EMC2, ENPP2, EPAS1, FADS2, FANCD2, FBXW7, FH, FLT3, FTH1, FTL, FTMT, G6PD, GABARAPL1, GABARAPL2, GABPB1, GCH1, GCLC, GDF15, GLS2, GOT1, GPT2, GPX2, GPX4, HAMP, HAVCR1, HBA1, HELLS, HERPUD1, HIC1, HIF1A, HILPDA, HMGB1, HMOX1, HNF4A, HRAS, HSD17B11, HSF1, HSPA5, HSPB1, IDH1, IFNG, IL33, IL6, IREB2, ISCU, JDP2, JUN, KEAP1, KLHL24, KRAS, LAMP2, LONP1, LPCAT3, LPIN1, LURAP1L, MAFG, MAP1LC3A, MAP3K5, MAPK1, MAPK14, MAPK3, MAPK8, MAPK9, MIOX, MT1G, MT3, MTDH, MTOR, MUC1, MYB, NCF2, NCOA4, NF2, NFE2L2, NFS1, NGB, NNMT, NOS2, NOX1, NOX3, NOX4, NOX5, NQO1, NRAS, OTUB1, OXSR1, PANX1, PCK2, PEBP1, PGD, PHKG2, PIK3CA, PLIN2, PLIN4, PML, PRDX1, PRDX6, PRKAA1, PRKAA2, PROM2, PSAT1, PTGS2, RB1, RELA, RGS4, RIPK1, RPL8, RRM2, SAT1, SCD, SCP2, SELENOS, SESN2, SETD1B, SIRT1, SLC1A4, SLC1A5, SLC2A1, SLC2A12, SLC2A14, SLC2A3, SLC2A6, SLC2A8, SLC38A1, SLC3A2, SLC40A1, SLC7A11, SLC7A5, SNX4, SOCS1, SP1, SQSTM1, SRC, SRXN1, STAT3, STEAP3, STMN1, TF, TFAP2C, TFR2, TFRC, TGFBR1, TLR4, TMBIM4, TNFAIP3, TP53, TP63, TRIB3, TSC22D3, TUBE1, TXNIP, TXNRD1, UBC, ULK1, ULK2, VDAC2, VEGFA, VLDLR, WIPI1, WIPI2, XBP1, YWHAE, YY1AP1, ZEB1, ZFP36, ZFP69B, ZNF419

Column: 12920_2021_1133_MOESM2_ESM.xlsx-Table_S1-Unnamed_2
Caption: **2**  Additional file 2. Supplementary tables
Genes (240): ABCC1, ACO1, ACSF2, ACSL3, ACSL4, ACVR1B, AGPAT3, AIFM2, AKR1C1, AKR1C2, AKR1C3, ALB, ALOX12, ALOX12B, ALOX15, ALOX15B, ALOX5, ALOXE3, ANGPTL7, ANO6, ARRDC3, ASNS, ATF3, ATF4, ATG13, ATG16L1, ATG3, ATG4D, ATG5, ATG7, ATM, ATP5MC3, ATP6V1G2, AURKA, BACH1, BAP1, BECN1, BID, BMAL1, BNIP3, BRD4, CA9, CAPG, CARS1, CAV1, CBS, CD44, CDKN1A, CDKN2A, CDO1, CEBPG, CHAC1, CHMP5, CHMP6, CISD1, CISD2, CS, CXCL2, CYBB, DDIT3, DDIT4, DNAJB6, DPP4, DRD4, DRD5, DUOX1, DUOX2, DUSP1, EGFR, EGLN2, EIF2AK4, EIF2S1, ELAVL1, EMC2, ENPP2, EPAS1, FADS2, FANCD2, FBXW7, FH, FLT3, FTH1, FTL, FTMT, G6PD, GABARAPL1, GABARAPL2, GABPB1, GCH1, GCLC, GDF15, GLS2, GOT1, GPT2, GPX2, GPX4, HAMP, HBA1, HELLS, HERPUD1, HIC1, HIF1A, HILPDA, HMGB1, HMOX1, HNF4A, HRAS, HSD17B11, HSF1, HSPA5, HSPB1, IDH1, IFNG, IL33, IL6, IREB2, ISCU, JDP2, JUN, KEAP1, KLHL24, KRAS, LAMP2, LONP1, LPCAT3, LPIN1, LURAP1L, MAFG, MAP1LC3A, MAP3K5, MAPK1, MAPK14, MAPK3, MAPK8, MAPK9, MIOX, MT1G, MT3, MTDH, MTOR, MUC1, MYB, NCF2, NCOA4, NF2, NFE2L2, NFS1, NGB, NNMT, NOS2, NOX1, NOX3, NOX4, NOX5, NQO1, NRAS, OTUB1, OXSR1, PANX1, PCK2, PEBP1, PGD, PHKG2, PIK3CA, PLIN2, PLIN4, PML, PRDX1, PRDX6, PRKAA1, PRKAA2, PROM2, PSAT1, PTGS2, RB1, RELA, RGS4, RIPK1, RPL8, RRM2, SAT1, SCD, SCP2, SELENOS, SESN2, SETD1B, SIRT1, SLC1A4, SLC1A5, SLC2A1, SLC2A12, SLC2A14, SLC2A3, SLC2A6, SLC2A8, SLC38A1, SLC3A2, SLC40A1, SLC7A11, SLC7A5, SNX4, SOCS1, SP1, SQSTM1, SRC, SRXN1, STAT3, STEAP3, STMN1, TAFAZZIN, TF, TFAP2C, TFR2, TFRC, TGFBR1, TLR4, TMBIM4, TNFAIP3, TP53, TP63, TRIB3, TSC22D3, TUBE1, TXNIP, TXNRD1, UBC, ULK1, ULK2, VDAC2, VEGFA, VLDLR, WIPI1, WIPI2, XBP1, YWHAE, YY1AP1, ZEB1, ZFP36, ZFP69B, ZNF419

Column: 12920_2021_1133_MOESM2_ESM.xlsx-Table_S6-Supplementary_Table_6_45_differentially-expressed_ICGs_between_high_and_low-risk_groups
Caption: **2**  Additional file 2. Supplementary tables
Genes (45): ADORA2A, BTLA, BTN2A1, BTN2A2, BTN3A1, BTNL9, CD160, CD226, CD27, CD274, CD276, CD28, CD40LG, CD80, CD86, CD96, CEACAM1, CTLA4, HAVCR2, HLA-DMA, HLA-DMB, HLA-DOA, HLA-DOB, HLA-DPA1, HLA-DPB1, HLA-DQB1, HLA-DRA, HLA-DRB1, HLA-DRB5, HLA-E, ICOS, IDO1, KIR2DL1, KIR3DL2, LAG3, LGALS9, PDCD1, PDCD1LG2, PVR, TIGIT, TNFRSF14, TNFRSF4, TNFSF14, TNFSF18, TNFSF9
